Paper: PMC11891435
Source: Rummagene, which extracts columns of genes from supplementary tables. Genes are given as human symbols even where the study used another organism, and not in the table's order.

Column: JPM-32-402.nxml-TABLE_1-Participant_number
Genes (12): KRT3, KRT7, KRT10, KRT16, KRT15, KRT4, KRT17, KRT18, KRT14, KRT9, KRT5, KRT1
